Source: Rummagene, which extracts columns of genes from supplementary tables. Genes are given as human symbols even where the study used another organism, and not in the table's order.

Genes (72): ACAT2, ACTB, AGRN, AGT, AKR1B1, APOD, APP, ATP5F1B, B2M, BCAN, CFL1, CKB, CLTC, CLU, CNTN1, COL6A1, COTL1, CPE, CST3, DBI, DPYSL2, EEF2, EIF4A1, ENO1, FASN, FDPS, FGFBP3, FSCN1, GDI2, GPI, GSTP1, H3C15, HAPLN1, HNRNPA2B1, HNRNPK, HSP90AB1, HSPA8, HSPD1, IDH1, IGFBP2, LDHB, LGALS3BP, MAP2, MARCKS, MDH1, MDH2, MSN, NCAN, NID2, PARK7, PEBP1, PFN1, PGK1, PRDX1, PTN, PTPRZ1, RAN, TIMP1, TIMP2, TKT, TPI1, TUBB, TUBB2B, TUBB3, TUBB4B, UBA1, VCP, XYLT1, YWHAB, YWHAE, YWHAG, YWHAZ
Column: DataSheet_1.xlsx-Tabelle1-2D

Genes (28): ADAM10, ANXA1, ANXA4, ANXA5, ANXA6, ATP1A1, ATP1B1, CD63, CTNND1, DNAJA2, ENO1, GNAI2, GSTP1, HLA-A, HLA-B, HSP90AA1, HSP90AB1, ITGAV, ITGB1, NRAS, PDCD6, PFN1, PGK1, SLC3A2, THY1, TSPAN6, TSPAN9, TUBB
Column: DataSheet_9.xlsx-Tabelle1-SDCBP

Genes (30): ACTB, ANXA7, ATP1B3, BSG, CD151, CD44, CD59, CD81, CD82, CDC42, CFL1, CTNNB1, DNAJA1, GNA11, HSPA8, MDK, MSN, NCAM1, NT5E, PKM, RAB5C, RAB7A, RALA, RAP1B, RHOA, SLC1A3, TPI1, YWHAB, YWHAG, YWHAQ
Column: DataSheet_9.xlsx-Tabelle1-CNP_F50F36_F67F36_F8F36_F70

Genes (31): BROX, CHMP4B, CSPG4, DIP2B, DPYSL2, FLOT2, FSCN1, GNAS, GNB1, GNB2, GOLGA7, H4C1, IGSF8, KPRP, LIN7C, MFGE8, NCSTN, NPTN, PDCD6IP, PRDX1, SCARB2, SLC44A1, SLC44A2, TSG101, TSPAN14, TTYH3, TUBA1B, TUBB2B, TUBB4B, VPS28, YWHAZ
Column: DataSheet_9.xlsx-Tabelle1-YWHAE

Paper: PMC11079215
